Paper: PMC10022467
Source: Rummagene, which extracts columns of genes from supplementary tables. Genes are given as human symbols even where the study used another organism, and not in the table's order.

Column: main.nxml--Population_Country
Caption: **Table 1**  Genome-wide significant results of GWASs and meta-analyses on COVID-19 severity performed by public consortia or companies on patients/controls belonging to different populationsItaly, SpainABOrs35731912TYK2DPP9rs1819040rs1405655European, Admixed American, African, Middle Eastern, South Asian, East Asian(19 countries)FOXP4TMEM65OAS1, OAS3, OAS2ARHGAP27, PLEKHM1, LINC02210-CRHR1, CRHR1, SPPL2C, MAPT, STH, KANSL1, LRRC37A, ARL17B, LRRC37A2, ARL17A, NSF, WNT3KAT7, TAC4ICAM1, ICAM4, ICAM5, ZGLP1, FDX2, RAVER1, ICAM3, TYK2IFNAR2rs67579710LZTFL1C6orf15, PSORS1C1, CDSN, PSORS1C2, CCHCR1, TCF19, POU5F1, HLA-C, HLA-BSFTPDMUC5BELF5FBRSL1ACSF3, CDH15, SLC22A31ARHGAP27, PLEKHM1, LINC02210-CRHR1, CRHR1, SPPL2C, MAPT, STH, KANSL1, LRRC37A, ARL17B, LRRC37A2, ARL17A, NSFNAPSA, NR1H2, POLD1Europeans, Latinos, African Americans(all mainly from US)Africans, East Asians, Europeans, Latin Americans, South AsiansEuropeans, South Asians, Africans, East AsiansHLA-GCCHCR1NOTCH4OAS1, OAS3chr1:155066988TRIM46THBS3BCL11ASLC6A20PLSCR1ACSL6HLA-DRB1LINC01276IFNA10ATP11ARGMASLC22A31KANSL1–ZGLP1FUT2IL10RBLINC00649
Genes (30): SFTPD NOTCH4 MUC5B FUT2 RGMA FOXP4 HLA-G NAPSA DPP9 THBS3 TYK2 IFNAR2 IFNA10 HLA-DRB1 IL10RB BCL11A CCHCR1 ATP11A SLC6A20 ACSL6 ABO TMEM65 KANSL1 FBRSL1 SLC22A31 ZGLP1 ELF5 PLSCR1 LZTFL1 TRIM46
